Paper: PMC7784740
Source: Rummagene, which extracts columns of genes from supplementary tables. Genes are given as human symbols even where the study used another organism, and not in the table's order.

Column: IJU5-4-14-s001.docx-0-ABL1
Caption: this resected metastatic tumor using the NGS clinical sequencing system at our hospital (Table **S1**)  Table S1. 160 genes examined in the PleSSision‐Rapid test, which is used for all genome sequencing‐related analyses in Keio University Hospital  Click here for additional data file
Genes (19): ARID2, BRCA1, CD79A, CIC, DDR2, ERBB3, FANCE, FLT3, GPC3, IDH2, KDR, MAP3K1, MSH6, NFKBIA, PDGFRA, PTCH1, SETD2, SRC, TSC2

Column: IJU5-4-14-s001.docx-0-AKT1
Genes (19): ASXL1, BRCA2, CD79B, CREBBP, DICER1, ERBB4, FAS, FUBP1, GRIN2A, IKZF1, KIT, MAP4K3, MTOR, NOTCH1, PHF6, PTEN, SF3B1, STK11, TSHR

Column: IJU5-4-14-s001.docx-0-AKT2
Genes (19): ATM, BRIP1, CDC73, CRLF2, DNMT3A, ERCC5, FBXO11, GATA1, H3-3A, IL6ST, KLF6, MDM2, MUTYH, NOTCH2, PIK3CA, PTPN11, SLC7A8, SUFU, U2AF1

Column: IJU5-4-14-s001.docx-0-ALK
Genes (19): ATRX, BTK, CDH1, CSF1R, ECT2L, ESR1, FBXW7, GATA2, H3C2, IL7R, KMT2D, MED12, MYC, NPM1, PIK3R1, RAC1, SMAD4, TERT, VHL

Column: IJU5-4-14-s001.docx-0-AMER1
Genes (19): BAP1, BUB1B, CDK12, CTNNB1, EGFR, EZH2, FGFR2, GATA3, HNF1A, JAK1, KRAS, MEN1, MYD88, NRAS, PMS2, RB1, SMARCA4, TNFAIP3, WT1

Column: IJU5-4-14-s001.docx-0-APC
Genes (19): BCL6, CARD11, CDK4, CYLD, EP300, FGFR3, GNA11, HRAS, JAK2, MAP2K1, MET, NF1, PALB2, PPP2R1A, RET, SMARCB1, TENT5C, TNFRSF14, XPC

Column: IJU5-4-14-s001.docx-0-AR
Genes (19): BCOR, CBL, CDKN2A, DAXX, EPCAM, FANCA, FH, GNAQ, HSPH1, JAK3, MAP2K2, MLH1, NF2, PAX5, PRDM1, ROS1, SMO, TP53, ZNF2

Column: IJU5-4-14-s001.docx-0-ARID1A
Genes (19): BRAF, CBLB, CHEK2, DDB2, ERBB2, FANCD2, FLCN, GNAS, IDH1, KDM6A, MAP2K4, MSH2, NFE2L2, PBRM1, PRKAR1A, SDHB, SPOP, TSC1, ZRSR2
